Paper: PMC7573626
Gene lists read by software from the paper's tables and supplementary files (Rummagene). Names were converted to human gene symbols, whatever the organism studied; row order is not kept.

Column: 41408_2020_373_MOESM13_ESM.docx-2-DNA_methylation
Caption: at a median age of 49 years (range: 18–60 years), were studied (Supplemental Table **S1**)  Supplemental tables
Genes (11): NF1, CBL, TET2, KIT, DNMT3A, IDH1, NRAS, WT1, JAK2, PTPN11, KRAS

Column: 41408_2020_373_MOESM13_ESM.docx-2-Nucleophosmin
Caption: at a median age of 49 years (range: 18–60 years), were studied (Supplemental Table **S1**)  Supplemental tables
Genes (5): ZRSR2, U2AF1, SRSF2, SF3B1, NPM1

Column: 41408_2020_373_MOESM13_ESM.docx-2-Transcription_factor
Caption: at a median age of 49 years (range: 18–60 years), were studied (Supplemental Table **S1**)  Supplemental tables
Genes (7): SMC3, SMC1A, RAD21, RUNX1, GATA2, ETV6, STAG2

Column: 41408_2020_373_MOESM13_ESM.docx-2-Chromatin_modifiers
Caption: at a median age of 49 years (range: 18–60 years), were studied (Supplemental Table **S1**)  Supplemental tables
Genes (5): BCOR, PHF6, ASXL1, EZH2, TP53

Column: 41408_2020_373_MOESM13_ESM.docx-3-Unnamed_0
Caption: at a median age of 49 years (range: 18–60 years), were studied (Supplemental Table **S1**)  Supplemental tables
Genes (10): RUNX1, WT1, DNMT3A, PTPN11, NRAS, TET2, NPM1, IDH1, KRAS, ASXL1

Column: 41408_2020_373_MOESM13_ESM.docx-10-Mutations_other_than_the_36_genes_in_AML_panel_1
Caption: at a median age of 49 years (range: 18–60 years), were studied (Supplemental Table **S1**)  Supplemental tables
Genes (7): SBDS, IGFN1, RAD54L, CCND3, CUL4A, KMT2D, SETD2

Column: 41408_2020_373_MOESM14_ESM.xlsx-Supplemental_Data_1-AML_panel
Caption: For the initial **1**  Dataset 1
Genes (36): NF1, ZRSR2, NRAS, JAK2, CEBPA, KIT, SMC1A, DNMT3A, SMC3, NPM1, TP53, STAG2, BCOR, NOTCH1, SF3B1, KDM6A, IDH2, KMT2A, EZH2, ATRX, GATA2, TET2, ASXL1, ETV6, PTPN11, RUNX1, KRAS, WT1, RAD21, JAK3, FLT3, CBL, IDH1, U2AF1, SRSF2, PHF6

Column: 41408_2020_373_MOESM14_ESM.xlsx-Supplemental_Data_1-Trusight_myeloid_panel
Caption: For the initial **1**  Dataset 1
Genes (54): FLT3, WT1, IKZF1, PHF6, ABL1, TET2, STAG2, CEBPA, PTPN11, BCORL1, RUNX1, CBL, MYD88, IDH2, GATA2, CSF3R, BRAF, CBLC, JAK2, HRAS, PTEN, CUX1, CBLB, IDH1, SMC3, GATA1, RAD21, SMC1A, CDKN2A, PDGFRA, SETBP1, TP53, NRAS, MPL, KDM6A, NPM1, DNMT3A, NOTCH1, CALR, JAK3, BCOR, KRAS, SRSF2, ATRX, ZRSR2, GNAS, KMT2A, U2AF1, FBXW7, KIT, SF3B1, EZH2, ETV6, ASXL1

Column: 41408_2020_373_MOESM14_ESM.xlsx-Supplemental_Data_1-Myeloid-focused_panel
Caption: For the initial **1**  Dataset 1
Genes (67): IDH2, CUX1, JAK2, ABL1, SETD2, FBXW7, SETDB1, SF3B1, ATRX, TET2, BCORL1, CEBPA, KMT2A, BCOR, KMT2B, BRAF, KDM6A, STAG2, CALR, DNMT3A, KRAS, CDKN2A, PTPN11, SRSF2, FLT3, CREBBP, KIT, SETBP1, SMC3, RAD21, PTEN, GNB1, ATM, SMC1A, PPM1D, ASXL1, MYD88, CSF3R, ETNK1, MPL, GATA2, CXCR4, TP53, U2AF1, NRAS, GATA1, IKZF1, IDH1, ANKRD26, NOTCH1, NF1, PHF6, EZH2, HRAS, ZRSR2, NPM1, CBL, PDGFRA, KMT2D, GNAS, WT1, RUNX1, DDX41, CBLB, JAK3, ETV6, CBLC

Column: 41408_2020_373_MOESM14_ESM.xlsx-Supplemental_Data_1-Pan-cancer_panel
Caption: For the initial **1**  Dataset 1
Genes (540): CBL, RET, LYN, CDK12, CCNE1, CHEK2, BCORL1, MYC, ERCC3, VEZF1, FAS, PALB2, PTPN11, PARP1, BCL6, FANCC, FGFR3, MERTK, CDC27, FGF12, CCND2, FGFR2, CD79A, CDKN2A, RBM10, MSH3, GRIN2A, FAH, SDHB, G6PC1, QKI, MYCL, RHOA, CRLF2, MRE11, CYLD, IRF2, FGF10, FGF4, HDAC4, PIK3CB, CDK6, PIK3CA, UBN1, THBS1, PPARG, MED12, ZNF217, PLCB1, BUB1B, GNAS, MACF1, AXL, FOXL2, HLA-A, FUBP1, H3-3A, SERPINA1, SRGAP1, GJB2, BCOR, SOX17, NBN, P2RY8, PIK3C2B, LGR5, DNMT3A, AXIN1, LRP1B, NRAS, STAT3, EGR3, SOX2, SDHD, NTRK3, PIK3CG, GNAQ, AR, FANCM, GATA1, CD70, SOX9, EPHA3, CDC73, MAP3K11, HUWE1, ERG, MEF2B, NF2, CASP8, BCL2, RECQL, KDM5C, ERCC1, SRCAP, CREBBP, RPTOR, XRCC5, INHBA, NPM1, POLE, CTNNA1, SHH, PIK3R2, SOX10, MSH2, TPR, FGFR1, HRAS, RPL5, PPP1R15A, TNFSF18, GRM3, RUNX1T1, WRN, XRCC2, AKAP9, RECQL4, H3-5, FGF14, ABL2, ROS1, HIPK1, CTCF, CR1, GCN1, MAP3K13, USP9X, NOTCH3, KMT2A, DICER1, MTOR, EPHA5, FLT3, TAF1, CSF3R, NTRK2, PMS2, PARP2, ESRRG, ARFRP1, ARHGAP35, IRF4, AMER1, PBRM1, CUL4A, TNFAIP3, GNA13, JAK2, CDKN2C, HNF4A, PUM2, MUTYH, CBFB, FAT1, PDCD1, FANCB, ATRX, RAD54L, RAD51, PCNA, MAP2K1, ETV6, RNF43, IDH2, U2AF1, NOTCH1, NFE2L3, ABL1, PTEN, DIS3, SMARCA4, MAPK8IP1, CXCR4, FLT4, WT1, ZNF469, MAPK1, CDC6, FOXA2, DAXX, RB1, MET, NSD1, TNFRSF14, CARD11, SETD2, ABCA1, H2BC5, NUP205, MSH6, PLCG2, HLA-B, DDR1, RAF1, FGF23, RHBDF2, IGF1R, CHEK1, GATA6, DNAH3, XPA, SNCAIP, KIT, APC, TBL1XR1, MAF, PDK1, MST1R, REL, NCOA1, IL7R, RPS6KA3, STAT4, ZNF804A, CHD4, PIK3C2G, EXT1, CALR, RASSF1, EPPK1, IGF2, STK11, ADRA1A, SMC1A, SETDB1, ERCC4, SFI1, ID3, NUP93, BTG1, ZBTB2, DDB1, TP53, SRSF2, EPHB6, JAK1, LRIG3, SPTA1, AURKB, CUL3, AKT2, VAV2, HFE, PAK3, ALK, POLD1, LTK, PRSS8, POLQ, CTR9, AKT3, ASXL1, ESR1, COG2, LMO1, LIFR, XPO1, MAP3K1, KMT2C, TGFBR2, UBR4, HDAC1, MITF, IGFN1, KLHL6, POLH, ERBB4, RHOB, SYK, ARID5B, KDM5A, HNF1A, BRIP1, MYD88, RICTOR, RAD50, CSMD3, BRD4, WDTC1, PKHD1L1, RARA, PRDM9, ATR, AKT1, OBSCN, BARD1, CYP17A1, EPHB2, HSP90AA1, ARAF, GNA11, PCBP1, FGFR4, CDH1, ATG7, AJUBA, ZRSR2, TENT5C, GATA4, ARID2, ZNF703, CDKN1B, JMJD1C, TET1, EED, SPEN, SF3B1, EGFR, GATA3, IDH1, RANBP2, IKZF1, NTHL1, TIPARP, FANCE, KEAP1, XRCC3, RAD21, FANCI, EP300, NOTCH2, FH, TSHZ3, PRKN, CEP192, PTPRO, RAD52, SETBP1, BAP1, TERT, TSC2, FLCN, RAC1, KRAS, DOT1L, FRS2, RPL22, TET2, AURKA, CDKN2B, BTK, BCL2L1, JAK3, SOCS1, SDHA, XRCC4, PDCD1LG2, LZTR1, CDK4, TRAF3, FANCD2, CSF1R, RUNX1, FOXA1, ADGRA2, GID4, COL7A1, INPP4B, MECOM, FANCF, SMAD2, BMPR1A, CEP128, FANCA, PIK3R1, EZH2, SRC, SGK1, EIF4A2, PHF6, KMT2B, MAGI2, BRAF, CCND1, SDHAF2, PPP2R2A, PRKCI, HSD3B1, VMO1, BRD7, PTPRC, ATG2A, NAV3, FBXW7, EPHB1, TEK, TYRO3, TSC1, KAT6A, FANCL, MUC6, MCL1, NSD3, PARP3, PMS1, SBDS, RASA1, MAP2K4, MPL, PTCH1, ACVR2A, LRRK2, PPP2R1A, MKNK1, SPOP, PHOX2B, TLR4, HOXB13, MDM2, PDGFRB, PRSS1, NF1, ERCC2, UROD, EMSY, PRDM1, RAD51D, TP53BP1, JUN, CIC, MDM4, ERBB3, NKX2-1, ATG13, KCTD11, NLRC5, DAPK1, EXT2, PTPRQ, GATA2, CDK8, MYCN, FOXP1, AMBRA1, KMT2D, RAD51B, PDGFRA, H1-2, APOB, CDKN1A, CD79B, MEN1, FGF3, NCOR1, SLIT2, PRKDC, ELF3, FAT3, ACVR1B, PAX5, IKBKE, TET3, SUFU, BRCA2, BCL2L2, PREX2, CD22, SMO, POLB, MED12L, CD274, CHD2, EPHB4, CRKL, BTG2, NHEJ1, FAT2, PRKAR1A, PAXIP1, MLH1, NFE2L2, SMARCE1, ALB, CCN6, B4GALT3, SMAD3, BRCA1, BLM, VHL, NT5C2, KEL, ARID1B, TOP2A, SDHC, ERBB2, KDM6A, TCF7L2, AXIN2, SIN3A, EP400, DKC1, DOCK8, TSHR, CTNNB1, SYNE1, EPHA7, TSHZ2, NSD2, ATM, FGF6, IRS2, SMAD4, DDB2, ALOX12B, SMC3, CEBPA, GABRA6, CCND3, XPC, GALNT3, RAD51C, MTAP, VEGFA, HGF, ERCC5, TOP1, PIM1, ARID1A, EPCAM, ZNRF3, PRX, MAP2K2, XRCC6, MAX, TMEM127, FGF19, SMARCB1, KDR, SOS1, FANCG, TBX3, IHH, NTRK1, GSK3B, COL11A1, FLT1, NFKBIA, STAG2, DDR2
